Paper: PMC8940521
Gene lists read by software from the paper's tables and supplementary files (Rummagene). Names were converted to human gene symbols, whatever the organism studied; row order is not kept.

Column: froh-03-817249.nxml--Unnamed_1
Caption: the innate antimicrobial factors (n = 114) targeted in the analysis as identified in **Table 1**  Affymetrix Rhesus GeneChip 1.0 probes and gene IDsCST7CST8CST9CST9LCSTACSTBCSTL1CTSGCTSLDCDDEFA1/MNP1ADEFA3DEFA4MNP2/DEFA5DEFA6DEFB1DEFB4A/BDEFB103A/BDEFB104A/BDEFB105A/BDEFB106A/BDEFB107A/BDEFB108BDEFB110DEFB113LPOLTFLYZMBL2MUC7NPYPADI2PADI4PI3/SKALPPGLYRP1PGLYRP3PGLYRP4PLA2G2APPBP (CXCL7)PRF1PRG2/BMPGPRH1PRH2RNASE7S100A12S100A7S100A8S100A9SFTPA1SFTPDSLPISPAG4TAC1TFVIPWFDC12
Genes (54): BPIFA2 BPIFB1 FCN3 CST2 CHGA DEFB134 AZU1 GALP DEFB114 DEFB131A FCN1 BPIFA1 LEAP2 CST6 HAMP LCN1 DEFB127 CST5 DEFB124 BPIFC BPIFB3 BPIFB4 DEFB116 DEFB135 CCL28 DEFB128 DMBT1 HRG CST11 DEFB115 BPIFB6 CST3 B2M DEFB130A FN1 H2AC6 GNLY DEFB136 DEFB123 CAMP EPX DEFB129 DEFB126 BPIFB2 LBP APP ADM DEFB118 FLG2 CST4 CALCA FCN2 FGF2 BPIFA3

Column: froh-03-817249.nxml--Unnamed_4
Genes (45): S100A7 CST9 LPO PRH1 CST7 DEFB113 S100A8 DEFA6 CSTB SFTPD PRH2 VIP NPY S100A9 PADI2 PGLYRP1 CSTA DCD DEFB110 CSTL1 DEFB1 MBL2 CST8 TF CST9L SPAG4 TAC1 WFDC12 SFTPA1 LYZ RNASE7 PGLYRP4 DEFB108B PADI4 CTSG CTSL PRF1 DEFA4 PGLYRP3 SLPI DEFA3 LTF S100A12 PLA2G2A MUC7
